Paper: PMC10291750
Source: Rummagene, which extracts columns of genes from supplementary tables. Genes are given as human symbols even where the study used another organism, and not in the table's order.

Column: 12967_2023_4242_MOESM1_ESM.pdf-0-FGFR1
Caption: the challenges of expression profiling of CTCs enriched from blood. Literature references for the 7**1**  Additional file 1: Literature references for the 71 candidate genes
Genes (26): FGFR2, FGFR3, FGFR4, FOXA1, IGF1, IL12B, IL15, IL23A, IL4, IL6, JAK2, KRAS, KRT14, KRT17, KRT19, MAP2K1, MAP2K7, MAP3K1, MET, MKI67, MTOR, MYC, NANOG, NF1, NOTCH1, NOTCH4

Column: 12967_2023_4242_MOESM6_ESM.xlsx-CL_reponses-Unnamed_0; 12967_2023_4242_MOESM6_ESM.xlsx-CL_reponses-Unnamed_1; 12967_2023_4242_MOESM6_ESM.xlsx-CL_reponses-Unnamed_8; 12967_2023_4242_MOESM6_ESM.xlsx-CL_reponses-Unnamed_15
Caption: breast cancer genes in the presence of WBC background are shown in Additional file **6**  Additional file 6: Responses of breast cancer gene probes to increasing amounts of cell line total RNA from five cell lines with WBC background
Genes (69): AKT1, AKT3, ALDH1A1, ATM, BARD1, BRAF, BRCA1, BRCA2, CCND2, CCND3, CCNE1, CD274, CD3D, CDH1, CDK4, CDK6, CDKN2A, CXCL9, CXXC5, EGFR, EPCAM, ERBB2, ERBB3, ESR1, ESR2, FBXW7, FGF1, FGFR1, FGFR2, FGFR3, FGFR4, FOXA1, IGF1, IL12B, IL15, IL23A, IL4, IL6, JAK2, KRAS, KRT14, KRT17, KRT19, MAP2K1, MAP2K7, MAP3K1, MET, MKI67, MTOR, MYC, NANOG, NF1, NOTCH1, NOTCH4, PALB2, PGR, PIK3CA, PROM1, PTTG1, RB1, RPTOR, SFRP1, SPARC, TBX3, TWIST1, WNT1, WNT5A, WNT5B, WNT8A

Column: 12967_2023_4242_MOESM4_ESM.xlsx-CL_reponses-Unnamed_0; 12967_2023_4242_MOESM4_ESM.xlsx-CL_reponses-Unnamed_1; 12967_2023_4242_MOESM4_ESM.xlsx-CL_reponses-Unnamed_8; 12967_2023_4242_MOESM4_ESM.xlsx-CL_reponses-Unnamed_15; 12967_2023_4242_MOESM4_ESM.xlsx-CL_reponses-Unnamed_22
Caption: of the responses of all the breast cancer genes are shown in Additional file **4**  Additional file 4: Responses of breast cancer gene probes to increasing amounts of cell line total RNA from five cell lines
Genes (67): AKT1, AKT3, ALDH1A1, ATM, BARD1, BRAF, BRCA1, BRCA2, CCND2, CCND3, CCNE1, CD274, CD3D, CDH1, CDK4, CDK6, CDKN2A, CXXC5, EGFR, EPCAM, ERBB2, ERBB3, ESR1, ESR2, FBXW7, FGF1, FGFR1, FGFR2, FGFR3, FGFR4, FOXA1, IGF1, IL12B, IL15, IL23A, IL4, IL6, JAK2, KRAS, KRT14, KRT17, KRT19, MAP2K1, MAP2K7, MAP3K1, MET, MKI67, MTOR, MYC, NANOG, NF1, NOTCH1, NOTCH4, PALB2, PGR, PIK3CA, PROM1, PTTG1, RB1, RPTOR, SFRP1, SPARC, TBX3, TWIST1, WNT5A, WNT5B, WNT8A

Column: 12967_2023_4242_MOESM2_ESM.xlsx-Sequences-Additional_File_2-_Landscape_Breast_Cancer_assay_primer_and_probe_sequences
Caption: genes and controls, including the primer and probe sequences, are listed in Additional file **2**  Additional file 2: Landscape+ Breast Cancer assay primer and probe sequences. Sequences of Reverse Gene-Specificand Forward Gene-Specificprimers and Ziplex probes used in the Landscape+ Breast Cancer assay
Genes (70): AKT1, AKT3, ALDH1A1, ATM, BARD1, BRAF, BRCA1, BRCA2, CCND1, CCND2, CCND3, CCNE1, CD274, CD3D, CDH1, CDK4, CDK6, CDKN2A, CXCL9, CXXC5, EGFR, EPCAM, ERBB2, ERBB3, ESR1, ESR2, FBXW7, FGF1, FGFR1, FGFR2, FGFR3, FGFR4, FOXA1, IGF1, IL12B, IL15, IL23A, IL4, IL6, JAK2, KRAS, KRT14, KRT17, KRT19, MAP2K1, MAP2K7, MAP3K1, MET, MKI67, MTOR, MYC, NANOG, NF1, NOTCH1, NOTCH4, PALB2, PGR, PIK3CA, PROM1, PTTG1, RB1, RPTOR, SFRP1, SPARC, TBX3, TWIST1, WNT1, WNT5A, WNT5B, WNT8A
